Source: Rummagene, which extracts columns of genes from supplementary tables. Genes are given as human symbols even where the study used another organism, and not in the table's order.

Genes (173): SPRR2B, RAD51AP1, FMO2, ESR1, SPRR3, CXCL1, CCNE2, SPP1, CALHM6, RFC4, IL18, CLCA4, PLOD2, FLG, GREM1, IL1R2, VSIG10L, MMP1, KLK11, PLSCR1, CRCT1, HOPX, KRTDAP, KIF14, CCL20, CCDC71L, TGM3, KLK8, GJB6, MS4A4A, SPRR1B, CYP2B6, UHRF1, TMPRSS11D, STAT1, SNX10, TMEM40, KRT1, SPINK5, C1QC, TMPRSS11B, C1QB, MAL, SCEL, CDKN2A, CXCR4, RGS1, CXCL10, CPNE8, GYS2, RPTN, KRT4, RUMY1, PRTFDC1, SBSN, EREG, DMKN, FST, BIRC3, EPCAM, ALOX12B, AKR1B10, CYSRT1, LGALS7, EDN3, KLK12, COL8A1, INHBA, MMP10, HELLS, SYCP2, SPRR1A, GBP5, THBS1, SIX1, RDH12, GJB2, UCP2, THSD4, HPGD, MCM2, KLK10, EMP1, KRT7, CFH, ALCAM, IFI44L, ADAMDEC1, CENPK, TPRG1, TENT5C, TGM1, CRNN, MMP12, KLK13, DSG2, FN1, ECT2, PRSS3, CWH43, UPK1A, RHCG, NCEH1, CNFN, ZIC2, BNIPL, A2ML1, FYB1, S100A12, CXCL8, LOX, CRYAB, HS6ST2, IFI44, SOSTDC1, JCHAIN, IGH, PRSS27, MS4A7, VCAM1, DSC2, CLIC3, MOCOS, CMPK2, GPR15LG, LY6D, JUP, KRT15, GREB1, KRT78, ALOX15B, WDHD1, CXCL14, APOBEC3B, MICB, CRISP2, SFTA2, TTC22, LCE3D, ENDOU, SLURP1, DAPL1, CTHRC1, CRABP2, IVL, RSAD2, DSG1, ELAVL2, ALOX12, KRT13, SPINK7, TMPRSS11E, IGK, NEK2, RARRES1, PPP1R3C, COL12A1, MMP3, MLF1, SAMSN1, E2F7, FNDC3B, NSG1, CXCL11, CRISP3, DTL, GBP6, NUF2, ZBED2, BBOX1, ADAM12, ATAD2, KLHDC7B
Column: 4535820.f1.docx-2-Table_SIII_Differentially_Expressed_Genes
Caption: Table SI: antibodies for western blotting. Table SII: clinical features of CC patients from GEO datasets. Table SIII: differentially expressed genes. Table SIV: clinical features of CC patients from the TCGA-CC cohort  Click here for additional data file

Paper: PMC7758149
